Source: Rummagene, which extracts columns of genes from supplementary tables. Genes are given as human symbols even where the study used another organism, and not in the table's order.

Genes (997): HRH2, CREB1, SCARB1, PRKCA, IGLL1, MAPK1, TAOK2, RAP1B, CCR9, TRAF4, CD79A, CLEC7A, PLAA, IL11, CD96, SLAMF1, TAPBP, EGR1, BAX, TCIRG1, TNFRSF1B, TNFRSF14, PAFAH1B3, POLR2H, YWHAG, PAFAH1B1, FANCC, PTPRJ, IL12A, IL3RA, KLRK1, PIK3R1, CASP8AP2, IRF2, IGFBP3, IGF2R, IL2RB, TLR5, NCOA1, IRAK4, IL7R, REV3L, MUC1, CSNK2A1, MICB, IRAK1BP1, CDK4, LAIR1, NOS2, TNFRSF18, ANP32B, PIK3CA, CLU, TNFRSF17, ACADM, BLM, HPS3, CD320, SP1, E2F1, TRAF7, USF1, EP300, MCAM, CD68, SH2D1A, PPIA, MAPK8IP3, LAMP1, RPL30, MAP3K12, RFXANK, SLC4A1, PSMB9, FCGR1A, JCHAIN, WAS, F11R, MCM5, PPBP, IKBKG, NCF1, IRF9, POLR1B, CMTM8, TOLLIP, CR1, STAT3, C1QBP, RFX5, PLAUR, MRE11, TNFRSF10C, LAMP2, EIF4EBP1, ITFG1, IL9R, ERRFI1, ARFRP1, YY1, NCF4, SEMA4D, IRS1, ABL1, CD83, PIGR, PIK3R3, SYK, CASP2, CCND1, PAWR, CYSLTR1, SOCS5, CD70, KLRC1, CA2, CD52, GP5, FGFR1, IL13RA1, HLA-F, SRC, SMARCC2, TRAIP, PAPOLA, NOCT, NFATC2, C1QTNF2, B2M, IL27RA, RB1, GADD45B, PTK2, BCL10, PTX3, CD300A, CISH, DPYD, ERGIC2, CD4, DHDH, SDF2, LAMP3, HDAC2, KPNA3, ICAM2, CD44, RELA, ZBTB7A, MAP3K14, UGT8, JUND, CCL28, CFP, AGER, MAP3K7, CAMK4, CSNK2A2, RIPK1, IL2, GUSB, TAP2, UBE2M, PRKCD, NOD2, IGF1R, MTHFR, CD3E, ST8SIA1, ELP1, TBP, CTLA4, ENG, PIAS1, CD7, IL17RA, FKBP5, DYRK1B, DHX9, DDB1, SELP, PVR, SIGIRR, AGGF1, PPM1A, MR1, COPS3, CAPN1, HBP1, PAK1, MYB, CTNNB1, GAS6, LCK, IL15RA, IL17RE, RPL6, CD2BP2, CMTM6, ESR1, SIVA1, TNF, TP53, JAK1, GZMM, RPS13, CD109, CCR4, MEFV, PIK3CG, TNFRSF10D, CD9, ITGA3, MAPKAPK5, ZAP70, IL12RB1, CEACAM5, RHD, HDAC1, PPARA, PSMC2, SLC7A5, FOS, PLK3, BAG4, HLA-C, RAC1, IFT54, PRKACB, PTPN11, CEACAM8, TAF4B, IL6R, TACR1, TIRAP, ASS1, LTA, PLCB3, SLC44A1, SOCS2, STAT1, KCNQ1, XCL1, MAP4K1, RAP1A, NFKB1, ST6GAL1, HEXIM1, HLA-DQB2, IL21R, MAP2K2, DUSP6, S100A10, SOCS1, IFI16, C4A, NCAM1, CD81, FOXP3, JUN, C1QTNF4, AKAP8L, NQO1, EIF2AK2, TRADD, SOD1, BTLA, PKN1, PTK2B, NFKBIB, IL23R, CD99, SOD2, CTSS, PSMB7, GZMK, PDGFB, TRIB3, MT3, PAX8, SPN, PRKACA, LAIR2, IL6, REPS2, IRAK1, APP, FGFR3, GATA3, THBS1, PTGFRN, CCR6, CKLF, PPP3R1, APC, ENO2, SUMO1, SESN1, FUT3, MAP4K2, ACE, HRAS, XCL2, PMAIP1, UNG, TANK, IL18RAP, PPM1B, ICAM1, FANCD2, NFKB2, MAPK8, IL32, TICAM2, TAP1, CD160, NFATC1, PTAFR, EGR3, CTSB, RXRA, MTIF2, CD28, RBP1, MAPK11, C7, RNH1, DUSP22, SLC3A2, BCR, CUL4A, CSF1, ALCAM, F8, RIPK2, CR2, CASP6, MYD88, ITGAV, SOCS4, FLNA, PSMD7, CD2, IFNAR1, LY86, IL10RA, MASP2, IRF7, CD226, ITGA5, CD59, CD38, TNFSF12, NOTCH1, SCARB2, WIPF1, CDKN1A, KPNA4, CAMK2G, PGLYRP1, TFG, IRAK2, MEN1, PML, BCAP31, CLEC4A, IRF3, TBKBP1, NDUFS3, LILRB3, MAPK13, PCBD1, NKRF, MAP2K1, CDK2, GLG1, MAP3K3, PTGIS, BACE1, YWHAH, ITGAE, MAP3K10, TSPYL2, LIG4, MET, DUSP19, CD82, SOS1, CMTM3, SIRT1, USP11, MAP2K6, KPNA2, ARRB1, FBXW11, UBE4A, HSP90AB1, MAP3K2, RALBP1, HLA-DOA, LRP1, FTH1, C5, IL17RD, APOA1, ATF3, LTB4R, POU2AF1, CFLAR, CCL22, TICAM1, BCL7A, CD99L2, HSPB1, TRAF3IP2, INSR, MAP3K5, SLAMF6, CYLD, NFATC3, PLCB1, SERPINB1, CD72, CD37, CLEC4E, CD5, PSMD3, PPP3CB, HLA-A, IL2RA, AKT2, REL, BST2, HDAC6, TBX21, CREBBP, PSMF1, CCND3, CX3CR1, BCL2L1, GBP1, CYBA, USP2, DDIT3, ITGAM, ACTA2, TCF7, PTPN6, GCLM, PSIP1, IKBKE, SRF, CD200R1, ELF1, TCF3, IFIT3, STAT5B, IFNGR1, MIF, POLR1G, CD84, CXCL16, YWHAZ, HDAC3, KCNK5, IRF4, FCRL5, APBA2, CXCR5, MBP, RHCE, HPSE, ITGA1, CCRL2, TNIP1, E2F3, IL2RG, LY9, IFITM1, BTRC, IFI35, NCR1, PARP1, TNFRSF1A, PF4, ATF7, NPPA, AKT1, GPR183, LCP2, PRDX6, CD244, IL4R, ACTL6A, CYP27B1, CD248, YWHAQ, GCLC, AIRE, PPP3CA, ITGA4, ITGB2, SELPLG, MCM7, DPF2, HMGB1, GSTP1, PSME1, CALM1, MAP2K5, FAF1, HLA-E, DDR1, TRAF2, MYC, LTB4R2, MDM2, ILF2, YWHAE, LTB, GZMB, TNFAIP3, CXCR3, LAG3, POLR1D, CEBPB, DCLRE1C, CD3G, C1QTNF3, ADA, FOXK2, TNIP2, ENC1, SFTPB, SELL, STAT4, VAV1, ECSIT, TNFSF8, MAPK7, CD40LG, ADAM10, CD151, EBF1, SMARCC1, TRAF1, ALOX5, EEF2K, SH3BGRL, GYPC, POLR2L, TNFRSF4, ADAM8, TNFSF10, BRAF, PSMB6, MAP2K3, SLC6A6, PAFAH1B2, TCN2, GNLY, LYZ, C1S, CASP7, DUSP2, CASP1, PCBD2, ITGA2, G6PD, IFIT1, MAPK14, TXLNA, MELTF, UCP2, HLA-B, SELE, FCGR2C, MAP2K7, CRKL, LITAF, EIF4E, ATF1, CD2AP, HLA-DQA1, SPAG9, PSMB10, PRF1, IER3, SLC11A2, PIK3R2, C2, CIITA, GSK3B, PTPRCAP, KLRB1, KLRD1, PRSS16, RNF25, MKNK2, ATF2, IL17D, PTPN22, NR4A2, PILRA, C4B, IL18R1, FCGRT, FAS, ENTPD1, IL17RB, CD63, UBE2I, CCR10, CD300LG, HMGN1, IRF5, MAPKAPK2, TRPC4AP, CCL3, HRH4, RSF1, LIG1, IL1RAP, EI24, MCC, NCKAP1, NPTN, DLC1, LRPPRC, CEACAM1, IL15, TIMP1, IL6ST, STAT6, TGFA, PSMB8, HSPA1A, GTF2B, OPRM1, BST1, IGSF8, FCER1G, HLA-DRA, F3, KEL, CD209, IFNG, C1QTNF7, CHUK, NSMAF, KIR3DL2, SCNN1A, CDC37, CXCR4, ITGB4, TNFSF4, CD47, IL18, MTPN, ITGB3BP, CCND2, IL20, RARB, C1QTNF6, C1R, NPM1, AICDA, PIAS3, G3BP2, AHCTF1, ADAM19, SH2D2A, CD247, DUSP8, UNC5CL, TNFSF13B, CD101, PPP1R13L, IL11RA, SMARCAL1, ACOX1, IL1R1, FYN, BCL3, PAFAH2, COMMD1, BTK, RAC2, CRK, HLA-DPA1, GADD45A, IL17RC, PPP4C, POLR1E, CD14, HSP90B1, C4BPB, H1-0, FGFR4, TRAF3, PDCD1LG2, MX1, NKIRAS1, PTGES, LILRA6, BBC3, TXN, ALOX12, KTN1, AHR, CD53, ETHE1, IFIT2, TRIP6, C5AR1, IRS2, SLAMF7, CSF2RA, CUL1, ADH5, RACK1, PRNP, LEAP2, LYG2, TNFSF13, CD164, ERBB2, FCGR3A, MARK2, ZFP36, WASF1, HBB, TNFSF14, MAP3K11, FCGR2B, NCOR2, MST1R, BNIP3, LYN, CASP8, CD48, PGLYRP2, PPP3CC, IL12RB2, FBL, MICA, TERT, PSMD1, CD79B, FUS, CD40, TP53BP2, IL36A, MAPK9, CEBPE, IL10RB, CRADD, TLR2, FGFR2, IKBKB, PIM1, CLIP1, HLA-DRB5, TBK1, ASPH, IL23A, HMGA1, RFXAP, ISG20, BIRC3, HSP90AA1, CCR7, CSF1R, BRCA2, UBB, PTMA, MAPKAPK3, SMARCE1, RNF11, APOBEC2, STRN4, HLA-DPB1, RNF138, BAD, POMC, MYLK, FN1, CRLF3, ETS1, CD3D, LILRB1, RPS6KA5, PFDN2, IER2, STAT2, MT2A, CD27, ELF3, ITGAL, PPP6C, ITGAX, DAXX, IRF8, ADAM17, RARG, MAP2K4, DET1, CD8B, ABCB1, MAP3K9, RPL8, SQSTM1, RELB, CD74, LGALS3, TLR9, GZMA, PPP5C, TIFA, IL10, XRCC5, ISG15, PSTPIP1, MAP3K13, PDCD2, ARRB2, NR3C1, PERP, GP1BA, CXCL5, TLE5, SOCS3, RTN4, LY75, MAP3K1, JAK3, RAF1, IL17B, COP1, PLCD1, HLA-DOB, TRAF6, RPS6KA2, PEBP1, ARAF, TNFRSF13B, BSG, JAK2, CD1D, BCL2, AIMP1, TNFSF15, ILF3, S100A6, PNP, ATM, XRCC6, TNFRSF9, NFKBIZ, DUSP16, ULBP1, CD6, UPK1B, DDX3X, C3AR1, CLIP2, RFX1, ABCA1, ZEB1, TNFRSF10B, NFIL3, TFRC, CMTM4, TNFRSF13C, CFD, GYPE, TDP2, PTPN1, MAP3K4, NCF2, IFNAR2, HLA-DMA, AKAP8, SMARCB1, OXTR, ZFAND5, ABCF1, MAP3K8, AGFG1, RBX1, LY96, C1QL3, CANX, NCR3, ICAM3, SDF2L1, DUSP10, RPS6KB1, EPX, LYL1, ELK4, CD86, LTBR, NFKBIE, TLR3, PGK1, CD69, FZD4, NFKBIA, BATF, PLXNC1, ERC1, RPS11, CBL, DAP, PCNA, RIPK3, JUNB, ACKR3, POU2F1, BRCA1, IQGAP2, POM121, CMTM7, PSMD13, DPP4, PRMT1, BCL2A1, KPNA6, CDK9, CLCF1, HLA-DQB1, FADD, CD33, TYK2, PSME2, CD58, MAPK3, TNFRSF10A, HLA-DMB, CASP10, NKIRAS2, PSMC3, TLR1, TRAF5, DOCK2, IL24, RACGAP1, AR, CARD11, HSF1, IFI44L, POLR1A, PSMB5, CD46, PSMC1, PDCD1, PTPRC, ICAM4, ITGB1, ING4, RPL4, STAT5A, IL18BP, EGR2, CXCL2, DUSP4, SMARCA4, MRC2, EDN1, MKNK1, PSMD12, ITGA6, VIM, CDC42, CAV1, ICOS, MAP4K4, NT5E, CPAP, FCAR, CASP3, MEF2A, DKC1, IL16, C1RL, TLE1, ELK1, CCL27, PSME3, IRF1, RAPGEF1, TRIP4, EFNA1, DUSP1, CD274, LAX1
Column: elife-52539-fig1-data1.csv--Unnamed_0
Caption: RNA sequencing of healthy donors CD4 T cells along activation

Paper: PMC7075692
